Paper: PMC11271458 (part 3 of 3)
Source: Rummagene, which extracts columns of genes from supplementary tables. Genes are given as human symbols even where the study used another organism, and not in the table's order.

Column: 41467_2024_50076_MOESM8_ESM.xlsx-Figure_6h-Unnamed_9
Genes (1188): A2M, ABCB6, ABCD3, ABCF2, ABHD10, ABHD12, ACAA1, ACAA2, ACAD9, ACADVL, ACAT1, ACBD3, ACLY, ACO2, ACOT13, ACOT2, ACOT8, ACOT9, ACOX1, ACOX3, ACP2, ACSL1, ACSL3, ACSL4, ACTB, ACTC1, ACTN1, ACTN4, ACTR1A, ACTR3, ADAM10, ADAM9, ADGRE5, ADPGK, AGA, AGK, AGPS, AGTRAP, AHNAK, AIFM1, AK2, AK3, ALB, ALCAM, ALDH18A1, ALDH1B1, ALDH1L2, ALDH2, ALDH3A2, ALDH7A1, ALDH9A1, ALDOA, ALDOC, ALG1, ALG2, ALG5, ANO10, ANO6, ANPEP, ANTXR1, ANTXR2, ANXA1, ANXA11, ANXA2, ANXA4, ANXA5, ANXA6, ANXA7, AP1B1, AP1G1, AP1M1, AP1S1, AP1S2, AP2B1, AP2M1, AP2S1, APEH, APLP2, APMAP, APOA1, APOB, APOE, APP, ARCN1, ARF3, ARF4, ARF6, ARFGAP1, ARFRP1, ARG1, ARHGDIA, ARL1, ARL6IP1, ARL6IP5, ARL8A, ARL8B, ARMCX3, ARPC1B, ARPC2, ARPC3, ARPC4, ARPC5, ARSA, ARSB, ASAH1, ASPH, ATAD1, ATAD3A, ATL3, ATP11C, ATP13A1, ATP1A1, ATP1B1, ATP1B3, ATP2A2, ATP2B1, ATP2B4, ATP2C1, ATP5F1A, ATP5F1B, ATP5F1C, ATP5F1D, ATP5F1E, ATP5IF1, ATP5MF, ATP5MG, ATP5PB, ATP5PD, ATP5PO, ATP6AP1, ATP6V0A1, ATP6V0A2, ATP6V0D1, ATP6V1A, ATP6V1B2, ATP6V1C1, ATP6V1D, ATP6V1E1, ATP6V1G1, ATP6V1H, ATP9A, ATP9B, AXL, AZGP1, B4GALT1, B4GALT4, BASP1, BCAP29, BCAP31, BET1, BGN, BLMH, BPNT2, BSG, BZW1, C1GALT1C1, C1QBP, C4A, CALD1, CALM3, CALR, CALU, CANT1, CANX, CAP1, CAPN1, CAPN2, CAPNS1, CAPZA1, CAPZA2, CAPZB, CASP14, CAT, CAV1, CAVIN1, CAVIN3, CCT2, CCT5, CCT6A, CCT7, CCZ1B, CD109, CD151, CD248, CD276, CD44, CD47, CD63, CD99, CDC42, CDC50A, CDH11, CDH13, CDH2, CDIPT, CFL1, CHCHD3, CHID1, CHP1, CHST14, CISD2, CKAP4, CLCC1, CLCN3, CLCN7, CLIC1, CLIC4, CLINT1, CLMP, CLN5, CLPTM1, CLPTM1L, CLTA, CLTB, CLTC, CMTM6, CNN2, CNN3, CNP, CNPY2, COL12A1, COL1A1, COL1A2, COL2A1, COL5A1, COL6A1, COL6A2, COL6A3, COLGALT1, COMT, COPA, COPB1, COPB2, COPG1, COTL1, COX4I1, COX6C, COXFA4, CPD, CPQ, CPT1A, CPT2, CRIM1, CROT, CRTAP, CRYAB, CS, CSPG4, CSTA, CTBS, CTNNA1, CTNNB1, CTNND1, CTSA, CTSB, CTSC, CTSD, CTSL, CTSZ, CTTN, CYB5B, CYB5R1, CYB5R3, CYBRD1, CYC1, CYCS, CYP20A1, CYP51A1, DAG1, DAP3, DBN1, DCD, DCTN2, DDOST, DDR2, DDX1, DDX17, DDX3X, DDX3Y, DDX5, DECR1, DES, DHCR7, DHRS4, DHRS7, DLAT, DLD, DLST, DNAJC3, DNAJC5, DNASE2, DPM1, DPP4, DPP7, DSC1, DSG1, DSP, DSTN, ECE1, ECHS1, ECI2, EEA1, EEF1A1, EEF2, EGFR, EHD2, EHD3, EIF4A1, EIF5A, EIF6, ELMOD2, EMC1, EMC10, EMC7, EMD, ENDOD1, ENG, ENO1, ENPP1, ENPP4, EPB41L2, EPB41L3, EPDR1, EPHA2, EPHX1, ERBIN, ERGIC1, ERGIC2, ERGIC3, ERLEC1, ERLIN1, ERLIN2, ERO1A, ERP29, ERP44, ESYT1, ESYT2, ETFA, ETFB, ETFDH, EZR, F5, FABP5, FAF2, FAM177A1, FAM20B, FAM3C, FAP, FAS, FBLN2, FCGRT, FDXR, FGF2, FH, FIS1, FKBP10, FKBP2, FKBP7, FKBP8, FKBP9, FLG, FLG2, FLNA, FLNB, FLNC, FLOT1, FLOT2, FLRT2, FN1, FSCN1, FSTL1, FTH1, FTL, FUBP1, FUCA1, FUCA2, FUS, G3BP1, G6PD, GAA, GABARAP, GALC, GALNS, GALNT1, GALNT10, GALNT2, GALNT5, GALNT7, GANAB, GAPDH, GBA1, GBF1, GCC2, GDI2, GFM1, GGH, GJA1, GLA, GLB1, GLG1, GLIPR2, GLMP, GLS, GLT8D1, GLUD1, GM2A, GNA11, GNA13, GNAI2, GNAQ, GNAS, GNB1, GNB4, GNG12, GNPAT, GNS, GOLGA1, GOLGA2, GOLGA4, GOLGA5, GOLIM4, GOLM1, GOLM2, GOLPH3, GOLT1B, GOPC, GORASP2, GOSR1, GOSR2, GOT2, GPC1, GPD2, GPNMB, GPR107, GPR108, GPX8, GRN, GRPEL1, GSN, GSTK1, GSTO1, GSTP1, GUSB, H1-3, H2BC12, HACD3, HACL2, HADH, HADHA, HADHB, HBB, HEXA, HEXB, HGS, HGSNAT, HIBADH, HIBCH, HK1, HLA-A, HLA-B, HLA-C, HM13, HMGA1, HMGCL, HMOX1, HMOX2, HNRNPA1, HNRNPA2B1, HNRNPDL, HNRNPH1, HNRNPK, HOMER3, HPCAL1, HRNR, HSD17B10, HSD17B11, HSD17B12, HSD17B4, HSDL2, HSP90AA1, HSP90AB1, HSP90B1, HSPA13, HSPA1B, HSPA5, HSPA8, HSPA9, HSPB1, HSPD1, HSPE1, HSPG2, HTRA1, HYOU1, IARS2, IDH2, IDH3A, IDH3G, IDUA, IGF2R, IGFBP3, IGFBP7, IKBIP, IMMT, IPO5, IQGAP1, ITFG1, ITGA1, ITGA11, ITGA2, ITGA3, ITGA4, ITGA5, ITGA6, ITGAV, ITGB1, ITGB5, ITIH3, ITM2B, IVD, JAM3, JUP, KDELR1, KDELR3, KIAA2013, KPNB1, KTN1, LAMC1, LAMP1, LAMP2, LAMTOR1, LAMTOR2, LAMTOR3, LAP3, LASP1, LCLAT1, LCN1, LDHA, LDHB, LETM1, LGALS1, LGALS3BP, LGMN, LIMA1, LIPA, LMAN1, LMAN2, LMAN2L, LMF2, LMNA, LMO7, LNPEP, LNPK, LOC102724023, LONP1, LOX, LPCAT1, LRP1, LRP10, LRPAP1, LRPPRC, LRRC15, LRRC59, LSS, LTF, LYZ, M6PR, MAGT1, MAN1A1, MAN1A2, MAN1B1, MAN2A1, MAN2B1, MAN2B2, MANBA, MAP1LC3B2, MARCKS, MBOAT7, MCU, MDH1, MDH2, ME2, MFGE8, MFSD1, MGAT1, MGAT2, MGST3, MIA3, MICOS13, MIMS2, MLEC, MME, MMP14, MMP2, MMP3, MOGS, MOXD1, MPC2, MPDU1, MPZL1, MRC2, MRPL12, MRPL28, MRPL9, MSN, MT-CO2, MTCH1, MTCH2, MTHFD1L, MTHFD2, MUCL1, MVP, MXRA7, MXRA8, MYADM, MYDGF, MYH9, MYL12B, MYOF, NAAA, NAGA, NAGLU, NAP1L1, NAPA, NAPG, NCALD, NCEH1, NCLN, NCS1, NCSTN, NDST1, NDUFA10, NDUFB10, NDUFB3, NDUFS1, NDUFS2, NDUFS3, NEU1, NFASC, NHLRC3, NIPSNAP3A, NME2, NNMT, NNT, NOMO2, NONO, NOTCH2, NPC1, NPC2, NPTN, NQO1, NRAS, NRP1, NSDHL, NSF, NT5E, NUCB1, NUCB2, NUCLEOLIN, OAT, OCIAD1, OGDH, OPA1, OSTM1, OXA1L, OXCT1, P3H1, P3H3, P4HA1, P4HA2, P4HB, PABPC1, PAM, PARK7, PC, PCBP1, PCDHGB2, PCK2, PCOLCE, PCYOX1, PCYT1A, PDCD6, PDCD6IP, PDGFRB, PDHA1, PDHB, PDIA3, PDIA4, PDIA6, PEBP1, PEX11B, PEX14, PEX3, PFN1, PGAM1, PGK1, PGRMC1, PGRMC2, PHB1, PHB2, PI4K2A, PICALM, PIGK, PIGR, PIGS, PIGT, PIP, PIP4P1, PIP4P2, PITRM1, PKM, PLA2G15, PLBD2, PLD3, PLEC, PLIN3, PLOD1, PLOD2, PLOD3, PLPP1, PLPP3, PLS3, PLXNB2, PMPCA, PMPCB, PODXL, POFUT2, PON2, POR, PPIA, PPIB, PPIC, PPIF, PPP1CA, PPP2R1A, PPP3R1, PPT1, PRAF2, PRCP, PRDX1, PRDX2, PRDX3, PRDX4, PRDX5, PRDX6, PRKCA, PRKCSH, PRNP, PROCR, PRRC1, PSAP, PSMA2, PSMA3, PSMA6, PSMA7, PSMB3, PSMB4, PSMB5, PSMB6, PSMD11, PSMD12, PSME1, PSME2, PTBP1, PTGES2, PTGIS, PTGS1, PTK7, PTPN1, PTRH2, PVR, PYCR1, QSOX1, QSOX2, RAB10, RAB11A, RAB11B, RAB12, RAB13, RAB14, RAB18, RAB1A, RAB1B, RAB21, RAB22A, RAB23, RAB25, RAB2A, RAB2B, RAB31, RAB32, RAB34, RAB35, RAB3B, RAB43, RAB4A, RAB5A, RAB5B, RAB5C, RAB6A, RAB6D, RAB7A, RAB8A, RAB8B, RAB9A, RABL3, RAC1, RAC2, RACK1, RAD23B, RALA, RALB, RAN, RAP1B, RAP2B, RAP2C, RCN1, RCN2, RCN3, RDH11, RDH14, RDX, RECK, REEP5, RER1, RFTN1, RHOA, RHOC, RHOG, RMC1, RMDN1, RMDN3, RNASET2, RNF13, RP2, RPL10, RPL10A, RPL11, RPL12, RPL13, RPL13A, RPL14, RPL15, RPL17, RPL18, RPL18A, RPL19, RPL21, RPL22, RPL23, RPL23A, RPL24, RPL26, RPL27, RPL27A, RPL28, RPL29, RPL3, RPL30, RPL31, RPL32, RPL34, RPL35, RPL35A, RPL36, RPL36A, RPL36AL, RPL37A, RPL38, RPL4, RPL5, RPL6, RPL7, RPL7A, RPL8, RPLP0, RPLP2, RPN1, RPN2, RPS10, RPS11, RPS13, RPS14, RPS16, RPS18, RPS19, RPS2, RPS23, RPS24, RPS25, RPS26, RPS27A, RPS3, RPS3A, RPS4X, RPS6, RPS7, RPS8, RPS9, RPSA, RRAGA, RRAGC, RRAS, RRAS2, RRBP1, RTN3, RTN4, RTRAF, RUVBL1, S100A10, S100A11, S100A13, S100A16, S100A4, S100A6, S100A7, S100A8, S100A9, SACM1L, SAMM50, SAR1A, SCAMP1, SCAMP2, SCAMP3, SCAMP4, SCARB2, SCCPDH, SCFD1, SCO1, SCP2, SCPEP1, SDC4, SDCBP, SDF4, SDHA, SDHB, SEC11A, SEC22B, SEC23A, SEC23IP, SEC31A, SEC61A1, SEC61B, SEMA7A, SERBP1, SERINC1, SERPINB12, SERPINB3, SERPINB6, SERPINC1, SERPINE1, SERPINE2, SERPINH1, SETSIP, SFPQ, SFXN1, SFXN3, SGCD, SGSH, SHMT2, SIAE, SIDT2, SIGMAR1, SIRPA, SLC12A4, SLC12A9, SLC15A4, SLC16A1, SLC16A3, SLC17A5, SLC1A4, SLC1A5, SLC25A1, SLC25A11, SLC25A12, SLC25A13, SLC25A20, SLC25A24, SLC25A3, SLC25A5, SLC25A6, SLC26A11, SLC27A1, SLC2A6, SLC30A1, SLC30A7, SLC33A1, SLC35A1, SLC35B2, SLC35E1, SLC35F6, SLC38A12, SLC38A2, SLC39A14, SLC3A2, SLC44A1, SLC44A2, SLC61A1, SLC7A1, SLC7A11, SLC7A5, SLC9A7, SLC9D1, SMPD1, SMPDL3A, SNAP23, SND1, SNX3, SOAT1, SOD1, SOD2, SPARC, SPCS2, SPCS3, SPNS1, SPPL2A, SPPL2B, SPRYD7, SPTLC1, SPTLC2, SQOR, SQSTM1, SRPRB, SSBP1, SSR1, SSR3, SSR4, ST3GAL1, STAM, STARD3, STARD3NL, STING1, STK11IP, STOM, STOML2, STT3A, STX12, STX16, STX5, STX6, STX7, STX8, STXBP3, SUCLA2, SUCLG1, SUCLG2, SURF4, SYNCRIP, SYPL1, TAGLN, TAGLN2, TALDO1, TCIRG1, TECR, TFRC, TGFBI, TGM3, TGOLN2, THBS1, THY1, TIMM44, TIMM50, TIMP1, TIMP3, TLN1, TM9SF1, TM9SF2, TM9SF3, TM9SF4, TMBIM1, TMBIM6, TMED1, TMED10, TMED2, TMED3, TMED4, TMED5, TMED7, TMED9, TMEM106B, TMEM109, TMEM115, TMEM119, TMEM126A, TMEM165, TMEM167B, TMEM168, TMEM175, TMEM179B, TMEM181, TMEM184B, TMEM184C, TMEM192, TMEM230, TMEM33, TMEM43, TMEM47, TMEM59, TMEM87A, TMEM87B, TMEM9B, TMF1, TMX1, TMX2, TMX3, TOLLIP, TOMM20, TOMM40, TOMM70, TOR1A, TOR1AIP1, TOR1AIP2, TPBG, TPD52L2, TPI1, TPM1, TPM4, TPP1, TPST1, TRAP1, TRIM28, TRIP11, TRPV2, TSFM, TSPAN3, TSPAN31, TSPAN6, TSPO, TTYH3, TUBA1B, TUBB, TUBB3, TUFM, TVP23C, TWF1, TXN, TXNDC12, TXNDC5, TXNRD1, UBA1, UBQLN1, UGGT1, UQCC1, UQCR10, UQCRB, UQCRC1, UQCRC2, UQCRFS1, UQCRQ, USO1, VAMP2, VAMP3, VAMP5, VAMP7, VAPA, VAPB, VASN, VAT1, VCL, VCP, VDAC1, VDAC2, VDAC3, VIM, VPS26A, VPS29, VPS35, VPS45, VTI1A, VTI1B, VTN, WDFY1, WDR1, XRCC5, XRCC6, YBX1, YIF1A, YIPF3, YIPF4, YIPF6, YWHAB, YWHAE, YWHAG, YWHAH, YWHAQ, YWHAZ, ZDHHC17, ZG16B, ZMPSTE24
